Source: Rummagene, which extracts columns of genes from supplementary tables. Genes are given as human symbols even where the study used another organism, and not in the table's order.

Genes (11): POC1B, PGPEP1, GDF15, PLXNB2, TXNIP, AHRR, FKBP5, DNAH9, PHOSPHO1, CELF2, ABCC4
Column: 13148_2024_Article_1734.nxml-Table_1-CpG_gene

Genes (9): POC1B, PHOSPHO1, GDF15, FKBP5, AHRR, PGPEP1, TXNIP, DNAH9, ABCC4
Column: 13148_2024_1734_MOESM2_ESM.xlsx-Supplementary_Table_4-Unnamed_4

Paper: PMC11389299
